Paper: PMC6838526
Gene lists read by software from the paper's tables and supplementary files (Rummagene). Names were converted to human gene symbols, whatever the organism studied; row order is not kept.

Column: main.nxml--Abbreviation
Genes (8): AR, CTSG, HJV, HP, HR, KL, PPP1CB, SLC14A1
